Paper: PMC11664855
Gene lists read by software from the paper's tables and supplementary files (Rummagene). Names were converted to human gene symbols, whatever the organism studied; row order is not kept.

Column: 12967_2024_5976_MOESM12_ESM.docx-0-ID
Genes (643): AAAS, AAMP, ABI1, ABI2, ACADVL, ADD1, AGRN, AHCTF1, AHCYL1, AKAP5, AKR1B10, AKR1C1, AKR1C2, AKR1C3, AKR1C4, AKR1D1, AKT1, AKT2, AKT3, ALYREF, ANAPC1, ANAPC10, ANAPC11, ANAPC15, ANAPC16, ANAPC2, ANAPC4, ANAPC5, ANAPC7, AP2A1, AP2A2, AP2B1, AP2M1, AP2S1, APOA1, APOA2, APOB, APOC3, APOE, ARCN1, ARF1, ARF3, ARF4, ARF5, ARFGAP1, ARFGAP2, ARFGAP3, ATM, ATP6V0D1, ATR, ATRIP, AURKA, AURKB, AXL, B9D2, BABAM1, BAIAP2, BARD1, BCAR1, BDP1, BIRC5, BLM, BNIP1, BRCA1, BRCC3, BRF1, BRF2, BRIP1, BRK1, BTRC, BUB1, BUB1B, BUB3, CACNG2, CACNG3, CACNG4, CACNG8, CALM1, CALM2, CALM3, CAMK2A, CAMK2B, CAMK2D, CAMK2G, CAV1, CCNA1, CCNA2, CCNB1, CCNB2, CCNE1, CCNE2, CDC14A, CDC16, CDC20, CDC23, CDC25A, CDC25C, CDC26, CDC27, CDC42, CDC45, CDC6, CDC7, CDCA8, CDH5, CDK1, CDK2, CDKN1A, CDKN1B, CDKN2A, CENPA, CENPC, CENPE, CENPF, CENPH, CENPI, CENPK, CENPL, CENPM, CENPN, CENPO, CENPP, CENPQ, CENPT, CENPU, CES3, CHEK1, CHEK2, CKAP5, CLASP1, CLASP2, CLIP1, CLPS, CLSPN, CLTA, CLTC, COPA, COPB1, COPB2, COPE, COPG1, COPG2, COPZ1, COPZ2, CPSF1, CPSF2, CPSF3, CPSF4, CRCP, CRK, CTDSP2, CTNNA1, CTNNB1, CTNND1, CUL1, CUL7, CXXC1, CYBA, CYBB, CYFIP1, CYFIP2, CYP27A1, CYP7A1, CYP7B1, CYP8B1, DBF4, DCTN1, DDX11, DLG1, DLG4, DNA2, DNAJB11, DNAJB9, DNAJC3, DOCK1, DSN1, DYNC1H1, DYNC1I1, DYNC1I2, DYNC1LI1, DYNC1LI2, DYNLL1, DYNLL2, EDEM1, EIF4E, ELMO1, ELMO2, EPB41L1, ERCC6L, ERN1, EXO1, EXTL1, EXTL2, EXTL3, FBXO5, FIP1L1, FKBP14, FLT1, FLT4, FYN, FZR1, GBF1, GFPT1, GOSR2, GPC1, GPC2, GPC3, GPC4, GPC5, GPC6, GPIHBP1, GRIA1, GRIA2, GRIA3, GRIA4, GRIP1, GRIP2, GSK3A, GTF3A, GTF3C1, GTF3C2, GTF3C3, GTF3C4, GTF3C5, GTF3C6, GTSE1, HDGF, HERC2, HRAS, HSD3B7, HSP90AA1, HSPA5, HSPB1, HSPG2, HUS1, HYOU1, INCENP, ITGAV, ITGB3, ITGB3BP, ITPR1, ITPR2, ITPR3, JMJD7-PLA2G4B, JUP, KAT5, KDELR1, KDELR2, KDELR3, KDR, KIF11, KIF12, KIF13B, KIF15, KIF16B, KIF18A, KIF18B, KIF19, KIF1A, KIF1B, KIF1C, KIF20A, KIF20B, KIF21A, KIF21B, KIF22, KIF23, KIF25, KIF26A, KIF26B, KIF27, KIF2A, KIF2B, KIF2C, KIF3A, KIF3B, KIF3C, KIF4A, KIF4B, KIF5A, KIF5B, KIF6, KIF9, KIFAP3, KIFC1, KIFC2, KLC1, KLC2, KLC3, KLC4, KLHDC3, KNTC1, KRAS, LDLR, LDLRAP1, LIPA, LMNA, LOC102724334, LPL, LRAT, LRP1, LRP10, LRP12, LRP2, LRP8, LSR, MAD1L1, MAD2L1, MAPK11, MAPK12, MAPK13, MAPK14, MAPKAP1, MAPKAPK2, MAPKAPK3, MAPRE1, MCM10, MCM2, MCM3, MCM4, MCM5, MCM6, MCM7, MCM8, MDC1, MDM2, MDM4, MIS12, MLST8, MTOR, MYO6, NAPA, NAPB, NAPG, NBAS, NBN, NCBP1, NCBP2, NCEH1, NCF1, NCF2, NCF4, NCK1, NCK2, NCKAP1, NCKAP1L, NCOA1, NCOA2, NDC1, NDC80, NDE1, NDEL1, NEK2, NFIA, NFIB, NFIC, NFIX, NOS3, NR1H4, NRAS, NRP1, NRP2, NSF, NSL1, NUDC, NUF2, NUP107, NUP133, NUP153, NUP155, NUP160, NUP188, NUP205, NUP210, NUP214, NUP35, NUP37, NUP43, NUP50, NUP54, NUP62, NUP85, NUP88, NUP93, NUP98, NXF1, ORC1, ORC2, ORC3, ORC4, ORC5, ORC6, PAFAH1B1, PAK1, PAK2, PAK3, PCBP4, PCSK9, PDIA5, PDIA6, PDPK1, PGF, PHF20, PIAS4, PICK1, PIK3CA, PIK3CB, PIK3R1, PIK3R2, PKMYT1, PLA2G4B, PLCG1, PLK1, PMF1, PMF1-BGLAP, PNLIP, POLR1C, POLR1D, POLR2E, POLR2F, POLR2H, POLR2K, POLR2L, POLR3A, POLR3B, POLR3C, POLR3D, POLR3E, POLR3F, POLR3G, POLR3GL, POLR3H, POLR3K, POM121, POU2F1, PPP1CC, PPP2CA, PPP2CB, PPP2R1A, PPP2R1B, PPP2R5A, PPP2R5B, PPP2R5C, PPP2R5D, PPP2R5E, PREB, PRKACA, PRKACB, PRKACG, PRKCA, PRKCB, PRKCD, PRKCG, PRKCZ, PRR5, PSMA1, PSMA2, PSMA3, PSMA4, PSMA5, PSMA6, PSMA7, PSMA8, PSMB1, PSMB10, PSMB11, PSMB2, PSMB3, PSMB4, PSMB5, PSMB6, PSMB7, PSMB8, PSMB9, PSMC1, PSMC2, PSMC3, PSMC4, PSMC5, PSMC6, PSMD1, PSMD10, PSMD11, PSMD12, PSMD13, PSMD14, PSMD2, PSMD3, PSMD4, PSMD5, PSMD6, PSMD7, PSMD8, PSMD9, PSME1, PSME2, PSME3, PSME4, PSMF1, PTGIS, PTK2, PTK2B, PTTG1, PXN, RAB1A, RAB1B, RAC1, RACGAP1, RAD1, RAD17, RAD50, RAD9A, RAD9B, RAE1, RANBP2, RANGAP1, RASA1, RB1, RBBP8, RBP1, RBP2, RBP4, RCC2, RDH11, RFC2, RFC3, RFC4, RFC5, RHNO1, RHOA, RICTOR, RINT1, RMI1, RMI2, RNF168, RNF8, ROCK1, ROCK2, RPA1, RPA2, RPA3, RPS27, RPS27A, RXRA, SDC1, SDC2, SDC3, SDC4, SEC13, SEC22B, SEC31A, SEH1L, SERP1, SFN, SH2D2A, SHB, SHC1, SHC2, SKA1, SKA2, SKP1, SKP2, SNAPC1, SNAPC2, SNAPC3, SNAPC4, SNAPC5, SOAT1, SOAT2, SPC24, SPC25, SPDL1, SPHK1, SRC, SRPRB, SSB, SSR1, STX18, SULT1A4, SURF4, SYMPK, SYVN1, TAOK1, TATDN2, TBP, THEM4, TLN1, TMED10, TMED2, TMED3, TMED7, TMED7-TICAM2, TMED9, TOP3A, TOPBP1, TP53, TP53BP1, TPP1, TPR, TRIB3, TSPAN7, TSPYL2, TTR, UBA52, UBB, UBC, UBE2C, UBE2D1, UBE2E1, UBE2N, UBE2S, UBE2V2, UIMC1, USE1, VAV1, VAV2, VAV3, VEGFA, VEGFB, VEGFC, WASF1, WASF2, WASF3, WDR33, WEE1, WFS1, WIPI1, WRN, XBP1, XPO1, YIF1A, YWHAB, YWHAE, YWHAG, YWHAH, YWHAQ, YWHAZ, ZBTB17, ZNF143, ZNF385A, ZW10, ZWILCH, ZWINT
